Paper: PMC9429972
Source: Rummagene, which extracts columns of genes from supplementary tables. Genes are given as human symbols even where the study used another organism, and not in the table's order.

Column: NIHMS1798678-supplement-5.xlsx-20210807-HIV-ph-kinase-GSEA-wid-pathway
Caption: a gene set enrichment analysis approach with kinase-substrate annotations derived from the PhosphoSitePlus resource (**Table S4**)
Genes (119): SGK3, CDK6, TTK, PRKCE, PRKD3, VRK1, CSNK2A2, CDK5, WNK1, SRPK1, NEK6, MAPKAPK2, RAF1, GSK3B, LYN, CILK1, PRKCG, ULK1, CAMK2B, BRSK2, MAPK8, LRRK2, PLK2, DYRK3, MAP3K5, CSNK2B, CDK9, CDK4, PRKD1, ROCK1, MAP2K1, PLK1, MAPK9, GSK3A, ZAP70, MAP4K4, PBK, RPS6KA3, PTK2, PRKD2, MAP3K11, MARK3, CAMK2A, CAMK4, YES1, CDK3, SIK2, SRPK2, MST1, RPS6KA5, AXL, PRKG1, LATS1, HIPK2, JAK3, CDKL5, PLK3, PAK1, IKBKE, PLK4, INSR, MELK, PAK4, DAPK1, MAPK1, PKM, SGK1, PAK2, ULK2, MAP4K1, PRKDC, ROCK2, ATR, CHUK, UHMK1, DYRK1A, DYRK2, PDGFRB, STK24, GRK5, IGF1R, MAPK7, CSK, PRKCB, ILK, EIF2AK2, ALK, STK11, CDC7, AURKB, JAK2, MARK2, MAPK11, CDK7, CDK14, DYRK1B, MAPK3, CLK1, ITK, IKBKB, LATS2, ATM, NEK2, TBK1, EEF2K, CAMKK2, BRAF, PDK1, PRKCD, ERBB2, CDK16, GRK2, STK3, MAPK10, EGFR, PRKCI, PRKCA, PKN1, NEK7

Column: NIHMS1798678-supplement-2.xlsx-Phosphorylation-Protein_Name
Caption: phosphorylation site groups, and 6,078 protein groups were quantified across all experiments (Figures 1C–1E; **Table S1**)
Genes (1925): BCR, AFF4, JUN, FXR1, CEP68, OXSR1, FYTTD1, SUPV3L1, PGM3, ZNRF2, ITPR1, PAK2, AP2B1, MYH10, KIN, KCTD3, COPB2, STX4, EIF3C, SSRP1, CHD1, TP53BP2, KNOP1, LIN9, E2F7, POP1, FSD1L, DOCK5, KHSRP, EOMES, ABCF1, IKZF1, RNF43, CDK1, PAGR1, CCT6A, INTS12, LAT, MFN2, RTF2, GSK3B, UCHL3, ROCK2, MYO9A, PBX2, APEH, NELFB, DNMBP, BUD23, ZFPM1, ESPL1, KSR1, ASXL1, RBL1, THYN1, DCAF5, CCDC88A, HELB, SLTM, THOC2, RNH1, NAB2, OGFR, PKP4, NOP16, FLNA, DDX3X, SGTB, PRPF3, NCOA6, SIAH2, EIF3H, UBR5, CDYL, BRD1, EHD1, HAUS6, EDF1, ATAD5, ARHGAP45, UNK, SKI, EXOC7, SLIRP, RAD17, KIF15, PCNP, ERCC5, ZC3H8, SACS, ACOX1, DLG5, CDK17, NFIX, GPBP1, BRF2, RBM4B, PJA2, RBM3, FNTB, LIN37, HNRNPF, CEP44, ACTG1, CEP41, SNX27, MTMR4, SV2A, CNOT4, SKP2, CHMP5, KDM5A, ATN1, PGAM1, ZC3H3, E2F4, SH2B2, ALS2, BET1L, CD3E, MTFR2, ZBTB1, SGTA, TRIR, RC3H2, RRBP1, SCML2, PEAK1, PI4KB, CBLL1, SNX15, NF1, NSD2, KMT2A, VASP, AIMP1, KRR1, BZW1, MRTFB, ARAP2, NKD2, AKT1, NEDD1, NSMCE3, FHOD1, FEN1, EMB, PNISR, CSN3, RFFL, BET1, HDAC5, HDC, SUMO2, MLX, FOXN3, NDC80, CTSV, C2CD3, RBP1, CNN2, FAF1, PURB, LZTS1, RECQL5, NKRF, BIN2, FGD3, FKBP8, PABPN1, MYC, RALY, MLLT3, GMDS, PHC1, PIN4, AGO2, SMAD5, CUL4A, SRSF3, XRN2, TECR, DGKZ, CAP1, RBM33, MAML1, NSUN2, CHEK2, RNFT2, TTC14, NUMA1, KDM3A, BARD1, MTCL2, HSH2D, BACH2, DHX30, SUN2, CUL1, RBM26, CENPC, UCK1, BAZ1A, NOP58, PDIA6, WBP11, GAB2, FKBP4, HDAC9, TTC33, SF3B1, CWC22, PDCL3, ABR, MBD3, TSN, AAK1, TAMALIN, XRN1, SND1, CRIP2, BACH1, GNL3L, HIRA, PCLAF, COIL, CFDP1, CLK1, LSM11, RBL2, MORC3, RTN4, NOC3L, ANO6, SAP30, SIX6, TJP2, ESF1, CIC, SNTB2, NCOR1, SMC1A, CHD8, PLEC, ADNP, EP300, SRSF2, NPM1, AJUBA, FKBP5, CD2AP, DCP1B, TRAM2, MLH1, EMC7, NDRG1, EPC2, POLR1G, KLC2, TAOK3, SECISBP2L, SMC3, HELZ, HUWE1, SMG7, MRGBP, CDK3, AFF2, TAB1, CNOT2, SGO2, ABI3, DHX9, MAST2, EEF1A1, CDC26, TOP2B, FBXW8, NT5C3A, AMPD2, CENPE, ALG9, HMGB1, RFWD3, AHSG, RNPC3, SPIDR, RRP8, PYGO2, SRSF1, LRFN1, MED24, KAT6A, G3BP2, TXNRD1, PGM2, TPD52, UTP11, HYPK, PURA, TBCB, LRCH3, GIT2, UNG, RBM15, PRR5, NOL4L, TRAM1, DUS2, XRCC6, UBR4, IKZF2, RBM28, MDC1, CASP7, PSD4, RBM10, EXOC3, GMPR2, GPSM3, CDK12, HNRNPU, E2F8, PBRM1, EIF3J, MOB1A, RBP2, SPTLC2, BUB1, CBX8, ITGAM, DGCR8, MSTO1, STX5, DDX18, ATG9A, MYG1, RAMAC, BRD9, SATB1, NMD3, EMD, MAPT, PTPRU, KANK2, PECAM1, TLE5, PPIP5K1, TACC1, DCTN6, REEP4, SPTBN1, MADD, STUB1, PSMF1, CPSF7, DBNL, BPTF, POLR1F, NEK4, CD5, MINK1, DOCK7, ZNRF1, DDA1, TAOK2, ELF2, SRRM1, YLPM1, CPSF6, TRMT11, RPS19BP1, POLR3E, NDC1, BMS1, COG4, DCP1A, AHCTF1, ZBTB48, FGD1, LSM12, PPIG, SRSF8, RBM41, FUBP1, TPX2, ARPC2, VTI1B, KIF2A, PTK7, KDM3B, ABL1, TTC7A, ISL2, SUZ12, CBARP, PEX10, AGPS, CENPU, DDX42, PTPRK, MIB1, CWC25, CHD6, MECP2, SCRIB, LDB1, LSP1, CDR2, NIN, DFFA, PTOV1, SYMPK, UTY, KLC4, NHSL2, NBN, ADAR, EDC4, PQBP1, VPS11, MPP2, UBE4B, KLF12, PIN1, STK24, ESYT1, MIER1, HLTF, DDX51, TINF2, SCNM1, MAPK8IP3, RBM25, MLKL, FERMT3, TOP2A, FLNB, UTP3, IKBKB, VPS35, KIF22, NUF2, ZZZ3, ICE1, JUND, PTPN2, TMF1, CDC7, MEX3C, NOL9, DDX3Y, PIGA, PPIL4, TSSC4, ASAP2, PHF14, WDR55, BICD2, ARNT, VAMP4, RPAP1, RABL3, STAT1, RBM12, SIVA1, TOP1, GPHN, CKAP5, DPH7, PANK2, RBM17, USO1, MED19, WDR75, TWF2, ALMS1, UBAC1, NOSIP, DDHD1, TSC2, BRCA1, PEA15, SNRPD2, KIFC1, BRWD1, ARPC5, PUM1, SNX17, CEP57, FYB1, NIPBL, STRN4, NCOA5, MLST8, VSIR, RBBP8, MCM3, PELI2, BUB3, PANK1, AEBP2, VRK1, PATL1, ZBED4, RAN, FNIP1, MAP9, RBM6, MARK2, MMGT1, IL16, HNRNPR, TRAF3IP3, EVL, PRMT1, UPF2, MLLT1, MYH9, PALLD, KIF11, MBD1, AGAP2, EXO1, GIT1, HYOU1, AKT2, IBTK, KIF7, SRSF5, RALB, COX19, RRP15, FNBP4, ACAP2, CDCA2, ZMYM3, DGKH, PCNT, TRA2A, TDRD3, MBD4, RIOK2, SLBP, PAM16, SRCAP, CENPT, NEMF, MTCL1, PRR36, TRIO, AHDC1, TASOR, BNIP3, SBDS, DDX5, MYO9B, LRIF1, RASA2, PVRIG, HMGA1, NEK9, ALG3, NELFA, POGZ, DMXL2, NDRG3, HMMR, SMG6, TAF3, ATAD2, PLCL2, PEX5L, NUP35, FOXO4, MCM2, DDX24, GPKOW, CDK13, PALD1, KIF4A, RTF1, PHF2, KDM1B, RBM14, BNIP2, PDE3B, CARF, SH2B1, SNX29, TERF1, AKAP1, FANCE, IMPA1, CRTC1, MED26, CUTC, ITSN1, INPP5D, TSNAX, PAK4, NFYA, PRRC1, RBM34, MED1, FLII, COPS7B, ZC3H6, CORO7, TACC3, BACC1, XPC, GAS7, ABL2, BIRC6, FRYL, SRP72, ACAD9, RBM27, DTX2, SUPT6H, CDK6, CHD9, HNRNPD, RIOX1, KMT2E, POC5, U2SURP, TTF1, SRSF7, ATP5PO, ZNF24, TGS1, PARP12, HPS6, SP1, BEND5, SELENOS, CNPY2, ZNF22, YIPF3, MFAP1, CPSF4, WAPL, KHNYN, UQCC2, TOM1, BAP1, IFT43, SF3B2, MELK, HDAC2, NPM2, RBMX, TENT4B, KLC1, TROAP, KTN1, NFX1, RUFY1, MGMT, SMTN, CHTOP, GTSE1, PARP8, PEX19, PHC2, UBE2F, BAHD1, ITK, STIM1, ECT2, NRBP1, BCAS3, JAM3, DIDO1, STIP1, ERF, PHF20, WDR44, FRG1, ELP4, UHRF2, FUS, PJA1, PML, MLXIP, PARG, SVIL, GPSM2, SP100, DHX36, CCP110, MAX, PHRF1, JUNB, MTBP, DHX29, EEF1B2, NCK2, RSRC2, EPC1, CUL4B, EFHD2, MTMR3, CEP55, ADD1, MFSD6, ARL3, SENP3, CDC27, DCK, CCND3, RFC1, JADE2, RNF6, MYO7B, PRC1, CAPZB, LMO7, DKC1, TFAM, NEDD4, CDT1, BAG1, VAV1, FDX1, CCNK, TLK1, LPXN, ZMYM4, MCMBP, FOXP4, SYNE1, CHAF1B, MZT2B, ASAP1, RAD54L2, INTS10, RAB2B, CIZ1, MTDH, NFIC, WDCP, RSF1, CRTC2, CHEK1, TICRR, SAV1, CIRBP, CDCA7, CBFA2T3, RCC1, EIF3I, THOC5, RELCH, SLK, MTSS2, PHIP, LIMD2, KDM2A, MED27, SRF, TMCO1, NDE1, CD99, MED29, SYNJ2, CBX3, CHD1L, MAST3, ARFGEF1, DPM1, TPRN, NADK, LSM2, NACC1, RNPS1, RRAS2, SHB, STAU2, LIMD1, HABP4, RPP38, FBXO4, DTL, DMAP1, CNBP, WDR7, GOSR1, DOK1, WASF1, OSTF1, RAB8A, CDC42BPA, ITGAL, SGO1, DDX17, VRK3, RNF10, ETS1, CHD3, SRR, STX12, CCNL1, DDI2, LCOR, MYOM2, TTF2, TOE1, PRAG1, RCOR2, YAF2, KDM5B, SASS6, XPA, GLYR1, PTAR1, DDX46, CBL, NCBP1, IGF2R, ARAP1, RAF1, SIT1, ETAA1, SPECC1L, SLC33A1, HDAC7, FMNL1, SNX2, STX17, MKNK1, GON4L, MAGI3, PPRC1, RAD9A, DUS3L, CCNH, SARAF, LARP4, MSL2, OTUD5, NPAT, UTP18, PTMS, KDM6B, TRIM28, CKAP2, MFF, WDR43, ACD, REL, MAP4, SYVN1, HEY1, RGS3, WRAP53, WDR4, SPAST, HDAC6, ORC1, JMJD6, DTD1, ATXN10, CBX2, PARD3, SPAG9, AFAP1, SMG9, LATS1, RBBP5, PCM1, BAD, PCBP2, LRWD1, FRMD8, DTX3L, RLF, BCOR, SMAD2, TAF9, SLX4, DDX55, RAB8B, AP1B1, GSE1, PKN2, CLINT1, UBE2M, SNRK, LAGE3, SMC4, SRSF4, DDX10, RBMX2, EIF2A, RNF25, STMN1, DCTN1, NUSAP1, PRR12, USF2, PARP2, PSME2, PSRC1, SOX4, GCFC2, SGPP1, ARMC9, NFKB1, RBM23, SSU72, NUDT5, PLRG1, DVL2, PPP6R3, KMT2B, CHMP7, STRN, SIN3A, TXNRD3, HM13, LDHA, TCF12, MARF1, CCNT2, CEP72, TAF1, FXR2, MYO1G, WBP4, PLCG1, DAXX, UNC50, ILK, NRF1, TFAP4, RBIS, SUGP2, RRP36, LRCH4, AKNA, ARFGEF2, PPP4R2, LUC7L, CHD2, DESI1, LENG1, ELMO1, NCOA2, PRKDC, WRN, PARP1, DHX15, ACSS2, KCTD5, PBK, LUZP1, RTTN, PPP1CB, CDK7, MPRIP, PTBP3, PGK1, FLCN, SRSF6, UBE2T, NSD3, HJURP, VDAC2, TUT4, POLR2L, KIF5B, ZZEF1, MYB, PPME1, TUBGCP6, TTBK2, TLE1, PER1, ZYX, GPN1, SURF6, CD3D, TMX2, EHMT2, MPZL1, CISD3, PAXX, SP4, THOC1, HOOK3, HDAC4, UFD1, CEP85, CCNT1, NONO, PWP1, DDX59, SUDS3, CRTC3, HNRNPK, CMTR1, CD2, PGM1, BAZ2A, MPHOSPH9, CLCN7, ATRX, CSPP1, GSX1, ORC6, RAB7A, ITPKB, RRP1, ATF7, UVRAG, MTA1, IRF2, MTMR6, TAB3, OBI1, PHF12, DDX47, LARP1, GBF1, LRFN4, SAXO6, SCRN2, ELAVL1, SPEN, NFXL1, PPID, POMP, SNX3, RIF1, ERBIN, MDN1, CNNM3, WDR12, TRMT1L, JMY, RUNX3, LMF2, GRAP2, MTA3, LEMD3, ARID2, MED15, NOP2, PTMA, GPSM1, LAIR1, UCK2, PTTG1, SETD3, IKZF4, DDX52, CYB5B, N4BP1, PALM, HMGN5, RPGR, SAFB, ZNF8, RBBP6, BRIP1, NOP14, ICE2, FOXK1, BMI1, RPL14, LASP1, CYTH3, RPAP3, ISCA2, KCTD2, CD28, RGS10, PLIN3, BICRA, POLR1E, BUB1B, NCOR2, FOXO3, STX18, RNF8, RRP1B, SCFD1, KRI1, MTMR1, CUX1, UIMC1, WDR62, CPAP, IL32, CDCA3, BRCA2, RGS14, ELF4, DIP2B, MTM1, OSTM1, SMG1, LARP7, STK4, JADE3, BRMS1, ABI2, MRE11, PRR3, PDCD5, CERT1, SLC30A3, FCHO1, SF3A2, CCDC59, VAPB, RREB1, FSIP2, CSTF3, PRCC, KCMF1, EMSY, ACACA, HNRNPM, STX16, GRWD1, TEX2, IVNS1ABP, NOL8, MAP1A, PLK4, RIOK1, REEP3, SLC12A7, STK26, CXCR4, DDX20, CDK9, OSBP, PRKRA, RBBP7, ZMYM2, BAG2, STX7, PTPRA, ELL, PACS1, ILRUN, DACT3, SNRPD3, SCAF4, GANAB, SSH2, CCNE2, SNX4, RFC4, UPF1, ZC3H4, PPP1R2, VGLL4, CDC40, MCM6, DDX23, CBX4, AGFG1, VPS50, WDR82, PCNA, PAN3, LIMK2, SNX8, ISCU, KDM5C, RBM4, XPO4, RFX5, CDC5L, EYA3, NCOA3, ZGPAT, MEX3A, RESF1, UBE3A, WDR70, TRRAP, EIF3A, DDX41, RCOR1, DTWD2, VAT1, SNTB1, KMT2C, TRA2B, RBM22, NOB1, DUT, AIFM1, SPAG1, VPS45, PEX16, RAB1A, APBB2, TLN1, SARNP, HELLS, MAST4, SOS1, LRP12, SOAT1, HNRNPL, MTCH1, ASXL2, HDGF, RNF31, ADARB1, GIPC1, HMGB2, MCM10, YRDC, HAUS8, MUTYH, GRIN1, YIF1A, UBE2O, ROCK1, KIF23, VPS8, PUM2, TREX1, MAVS, CD226, PTK2B, TPD52L2, HNRNPC, HCFC1, CLSPN, BATF3, TMC8, RFTN1, ING3, ABI1, CAPG, RECQL4, FSD1, MBP, COG7, EXOC1, RASA3, GMIP, AVL9, RMI1, ALDOA, H1-10, CDC6, TFDP2, PDCD4, WDR26, ZC3HC1, HIP1R, FYRD1, MON1A, TIAM1, MDM4, MEF2D, AMOT, SSH1, PARN, CDCA5, CLIP2, SON, KIFAP3, BRD3, UHRF1, LATS2, ENSA, PDP2, CWC15, SSPN, LIME1, NCOA7, PLK1, PSMD2, BIN1, RBM42, DHX16, TJAP1, SLU7, PHC3, EEF2, ECE2, RPAP2, CLIP1, TP53RK, DCTN2, PA2G4, SKA1, STAU1, ZFR, DSN1, PELP1, GET4, MRTFA, SLMAP, TLE3, WDR74, FANCI, GGT7, PPIP5K2, CSDE1, APMAP, LCK, CDK2, MIER2, CTCF, PCBP1, ICAM2, ELF1, CENPA, FBXO41, LIMK1, HERC1, LIMA1, MLF2, NAA10, POLH, SRPK2, SENP1, WDHD1, CDR2L, VASH2, ICAM3, EPN1, SBF1, UBP1, MED14, CCAR1, CHERP, PPIA, FLI1, BCL10, PUM3, KAT7, PPP6R2, TNIP1, HDAC1, TSR1, NOC2L, GFPT1, SCAF8, ING5, SKIC2, DERL1, EGLN1, CREB1, GRSF1, ZFYVE19, RUNX1, NFIL3, ARRB1, MAGI1, RPTOR, TAF8, RIC1, AGL, SPAG5, NUP93, CCNB2, TMCC1, RTN3, SP110, NOP56, WDR59, FER, ANXA1, RERE, DCAF1, TFEB, SDHA, WDR3, TAF15, TTK, PTBP1, NISCH, GKAP1, EIF1, IP6K1, LPIN1, SIPA1, BRAT1, SRRM2, CENPF, CLK3, TRIP10, SPICE1, PDS5B, NCKAP1, EXOC2, CLN3, FBXW9, NUFIP2, U2AF2, ZNF32, UBA1, RPRD2, STIM2, IRAG2, CSTF2, SKA3, SFR1, RIMS3, CPSF2, ETHE1, ZFP91, TRIP12, TOX4, TKT, BICD1, ACLY, ZXDC, RFX7, GABPA, MAPKAP1, NASP, PPM1G, RAPH1, VIPAS39, DHX37, STK10, CCNB1, NEK1, KDM1A, ZAP70, SMNDC1, ARMC1, STAG2, MEPCE, ATRIP, TOMM34, ETFB, WDR20, C2CD5, UBN2, SENP7, ATF7IP, EZH2, DIP2A, LMNB1, RIC8A, CSRP1, AP1AR, PRRT4, CWC27, LMNB2, PEBP1, SAMD1, SRRT, KIF2C, GSK3A, KIF1B, NLRP1, AP3D1, NOL7, SFPQ, NBAS, MAP1S, HMX2, NME2, MAZ, DR1, RAB6A, SF3B3, DDX21, G6PD, BLM, ORC2, PDE8A, CXXC1, MATR3, LCP2, SPNS1, SRC, UBQLN2, CHMP3, AGGF1, TAOK1, NPHP4, N4BP2, RLIM, MEF2A, NCOA1, INF2, API5, KMT5B, CNOT3, CAMLG, P2RY8, POLDIP3, POP4, RRP12, BID, NUP43, SYNJ1, CDC23, NR2C2, TRIT1, RCC2, CCAR2, KAT6B, COG5, RAB35, BUD13, DNPH1, VAMP2, CDK16, SRPK1, UBXN1, REPS1, NUP50, PPP1CA, VPS51, RAB1B, SIN3B, SMAP2, WIPI2, SART3, OTUB1, PEX1, USF1, PIAS1, WWP2, LSG1, SHC1, DCP2, SRA1, CENPH, BTAF1, LIN54, BTF3, WDR89, LCORL, NCK1, VDAC1, HTT, MKRN2, GAB3, NELFE, DMWD, SSX2IP, CPSF3, SYN1, RMDN3, KIF1C, H2AX, HPS5, IRS1, UFL1, HMX3, UBN1, MT1X, ITCH, ASPM, TRPM7, NKAP, CRACD, SAMM50, FNBP1, ALYREF, IKBKG, WIZ, OARD1, MEA1, EEFSEC, RBM8A, FZR1, OPTN, NOP9, EEF1D, CASC3, MIEF1, TAF7, BAG3, HCLS1, NCBP3, TXLNA, EHBP1, RCOR3, MTF2, UBAP1, CHD4, CHAF1A, FTO, TUSC2, SUMO1, DBR1, TIPIN, STX6, RSBN1, JADE1, BRAF, KAT5, HSF1, MIIP, XAF1, PRPF31, SUN1, TRIM3, DDB2, NFRKB, SIK3, CTR9, IREB2, PYCR2, LRBA, SNX1, DOT1L, TFPT, SRP54, RAB5A, OR2G3, MASTL, LEO1, MTA2, NUP98, CENPB, HACE1, CDAN1, CCNY, RAB44, TERF2, NEO1, DHCR7, NUMB, TUBGCP4, MON2, CLIP4, FBXO5, NUDT9, TLK2, MTOR, NHSL1, MAT2B, APTX, SIK2, LSM6, EBNA1BP2, SRSF9, SYNRG, PCIF1, AGAP3, RNF34, AKTIP, WIPF1, PNKP, FOXK2, BAG4, CIRSR, EXOC4, AURKA, IWS1, NXF1, TFRC, TJP3, PPM1H, KTI12, AFF1, NUCKS1, BEND3, TLE4, BRSK1, TOP3A, KDM4A, SNX30, MYEF2, GLIPR2, HERC2, TAGAP, UCKL1, PDS5A, EEPD1, NSD1, STK39, PALM2AKAP2, BRPF1, REXO4, NSF, RP9, SYNE2, WDR77, TNIK, KMT2D, POLR2A, RBM5, RBM7, RAB10, KDM4B, LEMD2, TPR, EIF3B, PCF11, EIF3F, TIMM50, KRIT1, KLF13, FOXP1, DTX1, RFC3, COG1, MED30, KDM4C, SREK1, BAG6, MCM3AP, RAD18, ZHX3, IGBP1, ILF3, STON2, EIF3G, PHF6, ETV6, CDC20, NDRG2, CCDC6, NSRP1, MUS81, SASH3, PDE4A, SHFL, RRAGC, ESS2, TRAT1, C1orf116, TRAF2, LYST, ERAP1, CSNK2B, PPP1R12A, DOCK2, TSC1, SZRD1, SATB2, MACF1, AAAS, SNIP1, VTI1A, APBA1, EP400, STAT3, CCM2, SPHK2, DDX54, LEF1, WDR46, ESCO2, DVL3, SETX, BRD2, SF3A3, FAN1, NMT1, ENAH, MARK4, C9orf78, XRCC1, DDX1, PACS2, TESK2, H2BC12L, RIPK3, PRDM2, MSH6, TCF20, MED8, MCM7, STRN3, SMC5, APBA2, BORA, HMGN1, MCM4, RB1, DHX8, NPM3, CAAP1, SENP2, FCF1, RAI1, NUP42, DEK, WDR13, HOMEZ, KDM2B, ACAP1, DDX50, IGLL1, GAK, WDR33, ATF2, TRMT1, SNW1, CDK18, BRD4, STK3, MARK3, TRAF7, SENP6, CCDC9, PRR11, RUNX2, TMA16, UBTF, TAL1, DNMT1, NUDC, CCNL2, CEP95, APC, ALDOC, RGS12, PI4KA, LTV1, SAFB2, EAF1, USB1, HMGN4, PPP1R13B, EI24, DNTT, LBR, FKBP3, EIF3E, CLN6, BRSK2, CCSAP, CCDC88C, CRIP1, DISC1, SPIN1, TOMM22, WNK1, PKN1, ULK1, GNL1, DNM1L, BAZ1B, CSE1L, SDE2, UBXN7, PASK, XRCC4, TADA3, FGD6, FOXM1, TMX1, CD4, STT3B, TAF12, NOLC1, SKP1, HAT1, MOB1B, ANLN, EPS15, KNSTRN, TANC2, E4F1, WDFY3, RBM39, SUPT5H, ANXA2, CNTRL, WAC, KIF3A, GTF2I, ITPR3, PHF8, GSDMD, GTPBP4, TCEA1, OTUD4, CEP97, DMXL1, MORC2, PAK1, DBF4, ATXN2, KNL1, WDR11, PLCL1, RBPJ, NOL12, PSIP1, MSL1, TRMT44, WEE1, TSEN34, WDR37, PTPRC, KLF2, HSPA9, PHF3, BANP, G3BP1, HAUS5, KIF14, BRWD3, ZEB1, JPH1, TPM4, ARAF, RFXAP, SETD2, SUGP1, RNF20, CETN2, PHF10, ESYT2, EXOC8, BCL9, IFT54, ELOA, EDC3

Column: NIHMS1798678-supplement-6.xlsx-20210811-putative-B56-substrate-Protein_Name
Caption: obtain a set of 125 phosphosite groups that are putative PP2A-B56 substrates (Figure 5C; **Table S5**)
Genes (46): CKAP5, SATB1, MATR3, HNRNPM, MRE11, SMC4, MARK3, SAFB, MOB1B, SLTM, LEMD3, WBP11, HCFC1, SRRT, SRRM2, PTTG1, TOP2A, PABPN1, CHEK1, PCF11, RUNX1, FNBP1, PCBP1, HNRNPU, KNL1, DTX2, NCBP3, TLE5, HDAC2, STMN1, MCM2, MCM4, ABCF1, UPF2, RB1, MAP1S, PAK2, LARP1, FOXO3, HNRNPL, GABPA, TOP2B, RBM7, UBXN1, RRP1B, TRIM28

Column: NIHMS1798678-supplement-4.xlsx-WT-Mock-Protein_Name
Caption: to their respective protein abundance changes performed in the absence of MG-132 (Figure 2B; **Table S3**)
Genes (49): CKAP2, GTPBP4, NOP14, CBX4, CENPH, RIF1, CDC20, HLTF, KIFC1, ALDOC, MAP2, TACC3, RBX1, NMI, AURKB, KIF22, KMT2A, NDC80, ESPL1, DDAH2, NEK2, DDX20, UHRF1, KIF11, CCNB2, GNL3L, KNL1, SPAG5, TCF7, WDR75, DCAF1, HDAC2, PI16, UNG, GMFG, KIF2C, ITM2B, PLK1, GOSR1, HIRA, NOC4L, GBP1, LAS1L, RALY, DTL, SLFN5, BUB1, BIRC5, CDT1

Column: NIHMS1798678-supplement-4.xlsx-WT-dVif-Protein_Name; NIHMS1798678-supplement-4.xlsx-WT-dVpr-Protein_Name; NIHMS1798678-supplement-4.xlsx-WT-dVpu-Protein_Name
Caption: to their respective protein abundance changes performed in the absence of MG-132 (Figure 2B; **Table S3**)
Genes (51): CENPF, KIFC1, LAS1L, UTP11, UHRF1, KIF2C, KNL1, UNG, HIRA, BAZ1B, SPAG5, GNL3L, GMFG, CCNB2, AURKB, HLTF, AURKA, RBX1, CBX4, CKAP2, GBP1, CDC20, NEK2, RIF1, SLFN5, PI16, HDAC2, GTPBP4, TTF1, DDX20, BUB1, UTP20, WDR75, ITM2B, CENPH, GOSR1, ESPL1, DTL, RASA3, DCAF1, DDAH2, MAP2, NOC4L, PLK1, RALY, TACC3, TCF7, CCNA2, NMI, ALDOC, KIF11
